Paper: PMC7597551
Source: Rummagene, which extracts columns of genes from supplementary tables. Genes are given as human symbols even where the study used another organism, and not in the table's order.

Column: main.nxml--Target_genes
Caption: was performed with a CFX RT-PCR detection system (Bio-Rad). All primers were listed in **Table 2**  Nucleotide sequences of specific primersSREBP1SREBP2HMGCRCYP7A1CYP27A1ABCA1APOA1ACAT1LDLRRN18SMeDIPSREBP2 promoterCYP7A1 promoterACAT1 promoter
Genes (9): SREBF1 ABCA1 ACAT1 CYP7A1 APOA1 HMGCR SREBF2 CYP27A1 LDLR
